Paper: PMC10164318
Gene lists read by software from the paper's tables and supplementary files (Rummagene). Names were converted to human gene symbols, whatever the organism studied; row order is not kept.

Column: 12967_2023_4106_MOESM1_ESM.docx-1-Table_S3_Sequences_of_primers_used_for_quantitative_real-time_PCR; 12967_2023_4106_MOESM1_ESM.docx-1-Table_S3_Sequences_of_primers_used_for_quantitative_real-time_PCR_1
Caption: reaction (qPCR) analysis. The sequences of siRNAs and miRNAs were shown in Additional file **1**  Additional file 1: Table S2. Sequences of siRNA/miRNA. Table S3. Sequences of primers used for quantitative real-time PCR. Figure S1. Biological effects of miR-143 in AML. Figure S2. Overexpression of MiR-143 hardly unaffected the cell cycle, but suppressed cell migration in AML. Figure S3. Overexpression of MiR-143 inhibited cell growth and induced cell apoptosis in AML. Figure S4. Biological effects of MSI2 in AML. Figure S5. Overexpression of MSI2 promoted growth and inhibited apoptosis in AML. Figure S6. Migration effect of MSI2 in AML. Figure S7. Flow cytometric analysis for human antigen expression in mouse tissues. Figure S8. IHC analysis for human antigen expression in mouse tissues. Figure S9. MSI2 activity was negatively modulated by miR-143 in AML cells. Figure S10. Expression of CD45 in spleen was detected by IHC. Figure S11. Flow cytometric analysis for human antigen expression. Figure S12. DLL1 and Snail1 gene expression in clinic
Genes (6): GAPDH, HES1, MMP2, DLL1, MMP9, MSI2
